Source: Rummagene, which extracts columns of genes from supplementary tables. Genes are given as human symbols even where the study used another organism, and not in the table's order.

Genes (14): PDE6A, GANAB, HCN4, CCDC88C, ASPM, PEX1, DYNC2H1, DUOX2, GPSM2, PDZD7, ETFDH, CNGB1, FREM1, PROKR2
Column: 12929_2025_Article_1168.nxml-Table_2-Gene; 12929_2025_1168_MOESM4_ESM.xlsx-Sheet1-Unnamed_5

Genes (434): ITLN1, ULBP3, PTCD1, CYP1B1, BASP1, TPRX1, LEMD1, SCN10A, WDR75, MYOCD, DUS1L, GALK1, PIP5K1C, HOOK2, CARD10, IRX6, ENGASE, GPSM2, SLC2A2, OR5H15, USP17L2, CEP295, MEIOC, KLK14, ERCC2, SLAMF8, TRIM59, PNMA6F, TMEM201, TCHHL1, IQCF1, EEF1E1, RUSC2, PRDX3, ZNF611, LRRC1, FSIP2, SLC12A3, SPATA31E1, DST, PGLYRP2, SIGLEC16, ZNF625, OR2L13, AP1B1, MST1R, DNTTIP2, AVPI1, HDAC10, HGFAC, CDH9, TXNDC2, MRGPRX3, HEATR6, ZXDC, TGM2, CR1L, MUC3A, SLITRK6, DENND1B, ACTN3, SCAP, ATP2B4, MSLN, ZNF730, KLKB1, CYP2A6, TTN, MKI67, RPUSD3, SP140L, SIRT6, SCUBE1, C2CD4A, RNF216, DISP1, DYNC2H1, USP17L7, GZMA, CPXCR1, TNFSF13B, YRDC, RNF123, ARHGEF17, RBBP6, TBC1D1, NR2C1, KIAA0586, ANKEF1, BST1, MAP2, RASAL3, ABCA9, CCL27, PROKR2, PMS2, NINL, PUS7, ASPM, PCDH12, MROH1, RP1L1, H2BW2, DENND10, ZNF469, PIK3R4, MYO15A, MIS18BP1, FAIM, MTTP, RGS12, PPP1R26, WDPCP, ATP7B, AGRN, TNFRSF1B, TOPBP1, MBD4, RESF1, KRTAP25-1, RSPH6A, ALDH16A1, FOXI1, PRAG1, VSIG10L, MT-ND4, PRPH, ANKRD30BL, PERCC1, ANGPTL7, CDRT4, SERPINB6, C21orf58, P2RX7, KLF17, OR4L1, C18orf54, CCDC13, FBXO36, GLI2, DDX51, ABCA6, ZNF444, PER2, WNT7B, AKR1C1, RNF170, ZBTB7A, ATP10D, C9orf50, DDX59, OGFOD3, KMT2C, RNF175, TMEM108, FRMD8, CCDC102B, MACF1, SHROOM1, IGDCC4, RAB44, ARPP21, MAGEC1, NEIL3, ZGRF1, RARRES1, THUMPD3, INF2, RELL1, IL11, IMPA2, DNAH8, MTCL1, DEUP1, BEST3, OTOG, COL16A1, CNGB1, ZNF182, METTL8, KIFC2, ACAN, ZFAND4, C10orf90, KRT2, CCDC66, PLEKHG5, ZFHX3, MUC7, ALPI, CFAP251, AGBL2, SPECC1L, ANKMY1, MUC12, PCSK5, ITPKB, CEACAM18, SIPA1L3, PKD1, CUL5, DPP7, SLC5A9, IRF3, PCSK7, RIN3, HCN4, KRT15, GAB2, SLC38A10, VMAC, ARFGEF3, HIF1A, MTMR2, AGR3, POU2AF2, SFT2D1, ZNF420, SPIDR, CCDC88C, C3orf62, KANK4, PKP4, ARID1B, NHSL3, ZNF169, RDH14, ARHGAP21, OFD1, ASCL3, ZNF780B, RHPN2, SDHA, PROSER3, CYP4F12, CDC42EP4, NEXN, LMF1, ZC3H18, DMRT3, PEX1, PSG6, LFNG, RDH5, NUP210, LRIT1, LRRN3, ALDH1B1, HACD1, CYP2A7, MRRF, TGS1, MAP3K4, DHRS1, OR7D4, ATP6V1H, CDHR4, OSBPL6, TARBP1, DNAH9, SLC4A4, NKAIN4, OLA1, EXOC8, NCOR2, ZNF396, CLEC4E, CMTR2, MGAT5B, AAR2, MOGS, GPRIN3, OR2A12, CPNE3, ABCA8, RNF182, BBS9, ZDHHC19, CRACDL, TRAPPC6A, DISC1, PPP2R3A, ESR1, NUCB1, SETD5, FCRL4, PPP1R12B, ITIH3, IFNA2, FREM1, ZSCAN30, ESPN, IKBKB, RNF213, KNTC1, EXOSC10, KIZ, IFT122, TTF1, ADAMTS9, DAW1, CNOT12, CACNA1S, CASP8AP2, MYH8, EEA1, ATM, COL14A1, MAGEL2, INPP5F, POLK, MZT2A, C10orf71, PDCD6IP, NPHP3, IL10RA, ASB13, FANCI, SCN5A, CCRL2, MEGF8, STYXL2, METTL15, FOXQ1, ANKRD62, KRTAP24-1, NLRP1, BRD1, AGBL1, SACS, ZNF565, ITGAD, PIK3R2, MRPL10, MYRFL, FOXN4, SDK2, CEP152, DIDO1, PPP4R2, TCP11, ACADL, RALGPS2, SH3D19, PWWP3A, SPI1, STK10, CYP7A1, CYBB, CFAP92, CLEC16A, CSHL1, ADGRG6, TESMIN, FABP3, NUTM2F, SPPL2B, ZBED11, EFCAB12, ZNF683, PARD3, RPL3L, LRRC14B, LHX4, FTO, PLOD2, ADAMTS6, NOP14, ARL5C, SPINT1, SMC4, SELENOP, CD1B, OR9G1, RNF31, GBGT1, TSHZ3, NTRK3, DNAH11, SLC5A4, CC2D2B, TIE1, SPMIP7, CYP4F3, MT-ND2, KRT72, GALT, SAXO2, EXO1, PLEKHH1, DRD4, PTPN23, OR10H4, SRGAP1, FAT1, STKLD1, SLC22A24, RBM6, AK7, STK17A, CMTM8, MT-CYB, ETS2, CPNE5, MAP7D2, CLCA4, TMTC3, SLC15A3, TRMT1, CELSR2, ADARB2, FBN3, TRIM51, FOCAD, POM121L2, ASB10, DHRS3, TTC28, ATRN, NLRX1, CREB3L3, PDZD2, CUBN, FECH, APBB2, COL5A2, TTC7A, ANKRD50, GTF2H1, THRAP3, LRRC9, PTBP3, ACCSL, PDE6A
Column: 12929_2025_1168_MOESM2_ESM.xlsx-Sheet_1-Unnamed_5

Genes (428): KLF2, ABCA9, ZNF221, ZNF444, UGGT1, KPNA5, DDX59, C1GALT1C1, CYP7A1, MEGF6, VWDE, HIGD1C, CIROZ, PLIN2, FAM124A, UBR2, DNAAF5, NPHP3, FGFRL1, MTPAP, PGLYRP1, KRTAP26-1, MROH1, CYP4F3, IKBKB, ATP6V1C2, DISP3, PTPRQ, MLIP, ADAMTS6, OTOG, PKP4, CAPS2, NOP56, VIPR1, PCDHA12, CSMD2, ANK3, NEU3, LBX2, MELTF, FSIP2, MSLN, SPC24, GAMT, KRT9, CLASP1, KRT72, BAZ2B, COL2A1, NEIL3, HDAC10, HERC1, ABCA6, PLA2G2D, SLITRK1, PDZD7, RNF182, DNAJC22, GZMA, NIBAN3, CDV3, TET2, CCDC136, MYH8, DEUP1, PIKFYVE, DMRT3, TNFSF13B, TTN, DDX51, RASA1, IRAK1BP1, CYP4F2, GALT, ADGRG6, C1orf56, NEXN, RFPL1, DYNC2I1, LRRC14B, TARBP1, ZFAND4, OVCH1, MYRFL, FOXI1, ST14, MYBPC3, ZNF527, EMILIN3, ANKRD50, CCDC102B, STK10, OR7G1, ZGRF1, UBAP2, SIRT6, NME3, CARD10, PTPRB, SEMG2, KRT36, DUOX2, MUC12, SLITRK6, EVC2, TANK, ACCSL, TXNDC2, MRPS27, MYO15B, ADAMTS9, PKN2, SMARCA1, SLC44A1, ETFDH, AGR3, P2RX7, DCDC2, CHFR, MYO9A, FAM234B, CCDC171, ZNF626, LTF, ABCG2, MMP10, OTOGL, CMTM8, MYH3, CROCC2, RDH14, SORBS2, ADAMTS14, HAUS5, ABCA8, RP1L1, ZNF19, TTC38, P2RX3, PIP5K1C, ECT2L, MCMDC2, FRYL, KRTAP27-1, LRGUK, RSPH6A, HEATR6, DRAXIN, GHRL, DUSP18, MST1R, ZBED8, CEACAM1, SPATA6L, FCRL4, LEMD1, TRIM51, ANPEP, SLC22A24, SERPINB6, DENND10, SCN10A, TAPBPL, USP17L2, TPRX1, CYBB, SLC17A4, GSR, SLC38A7, DNAI1, SLX4, ADGRB1, IGDCC4, OPN3, GSE1, SDAD1, FCF1, RGS12, DOK1, AHNAK2, IL10RA, DOK4, MT2A, AGBL2, DNAH5, ZNF420, SPATA31E1, MROH7, AK7, WNT7B, ATP10D, UNC45B, BLTP3B, FCRL6, ANTXRL, ZNF625, CYP1B1, DCT, URB1, NCAPD2, LYRM2, FLNC, RASAL2, MRPS11, DRC7, SAG, LIPJ, PPP1R12B, SDK2, POU5F1B, ECSIT, TOPBP1, MADCAM1, PROKR2, ZXDC, CDC42EP4, SORBS3, LMTK3, LRRC1, ATOSA, UBN1, ADAMTS7, SCN5A, NR2C1, CTC1, CYB561D2, IGSF9, DMKN, OGDHL, EFCAB5, DNAH14, ZBTB7A, SCARA5, HOOK2, MMRN2, STT3B, CREB3L3, MAPKAPK5, PAGE3, IQCF6, ULBP1, CSPP1, AGRN, ALCAM, DNAAF4, TTC7A, ECH1, TGS1, RNF170, ASMTL, ZNF396, ZNF70, DNAH9, KRTAP24-1, MATN4, IRX6, REPIN1, CLEC4E, ALDH18A1, HIVEP2, FDFT1, ZNF611, CEP152, HDAC5, DMD, USP17L7, HELZ, NOC2L, TOM1L1, PCDHA9, LRRC52, PTCD1, SDK1, HRH3, CRYBB2, PARD3, CLASP2, VWA8, OR52I2, CCRL2, WDR33, OR3A1, CYSLTR1, ULBP3, SMC4, KHNYN, ESX1, MEN1, COL4A4, DPP7, GTF3C1, ERCC5, GPR157, AOX1, CYC1, UBE3D, CYP2A7, BBOF1, ZNF730, ANKRD30B, WDPCP, COL23A1, MTTP, ASB10, ANKRD27, TSHZ3, EXO1, OPLAH, ALPL, MAGEC1, NRTN, GLI2, OBSL1, DNTTIP2, KIF20A, STK17A, ECEL1, GANAB, MZT2A, MISP, AAR2, LHX5, LRIG1, DAW1, ESAM, CCL27, TMEM201, FANCC, MACF1, MRPL3, ZIC5, CCDC88B, ZC3H11B, SPATA12, PCDH18, CXCL9, CTNS, MPHOSPH10, WDR90, VWCE, KDM4E, KIAA2012, SPIDR, ACAN, ZNF469, ARHGAP22, ASPM, TMEM106C, MYO3A, KIF13A, ELF2, GSDMB, TTLL10, SHLD2, DOP1A, DAPL1, SAXO2, GEN1, PTX4, PDE6A, CCDC13, SP100, ACTBL2, RNF175, C10orf71, TRIM59, PIEZO1, CDT1, OBSCN, TEKT4, PCDHA7, QSER1, SYCP2L, BBS9, ACACB, NEBL, LENG8, IMP4, IGSF6, CHD8, IDH1, NUMA1, SDHA, TMEM204, RESF1, CDRT4, ABCD2, VSX2, PIK3C2B, HMCN2, RPN2, ALDH16A1, MUC3A, ZFHX3, ALMS1, XPC, ZNF468, DNAH1, SPHKAP, CELSR3, ARHGEF10L, NNMT, HELZ2, MLPH, GALK1, KRT19, SUSD1, LCA5L, PTCH1, NUP205, PGLYRP3, OR7G2, MTCL1, OR4C15, SLFNL1, ZKSCAN7, CCR5, KRT25, SAMD9, PTPN23, ZC2HC1C, TRPM2, IGSF9B, PDZRN4, SLC25A17, RTTN, ZNF764
Column: 12929_2025_1168_MOESM3_ESM.xlsx-Sheet_1-Unnamed_5

Paper: PMC12330128
